Gene lists read by software from the paper's tables and supplementary files (Rummagene). Names were converted to human gene symbols, whatever the organism studied; row order is not kept.

Genes (98): ACTB ADM APCS ATF3 BAG3 BHMT BTG1 C1QA C1QB C1R CA2 CD14 CD59 CD74 CDKN1A CHI3L1 COL18A1 COX7A1 CTSB CTSD CTSL CXCL2 CXCL3 CYP2A6 CYP2E1 CYP3A5 DDIT3 DEFB1 DEPP1 DERL3 DNAJB1 DNAJB4 DUSP1 EGFL7 EGR1 ELF3 FGL1 FOS FOSB GADD45B GADD45G GDF15 GLUL HES1 HES4 HLA-B HLA-DRA HLA-DRB1 HPX HSPA1B HSPB1 HTRA1 ICAM1 IER2 IER3 IGFBP1 IGFBP2 IGFBP4 IGFBP7 INSR IRF1 JUN JUNB JUND KLF4 KLF6 KRT8 LBP LCN2 LIPA LITAF MYLIP NFKBIA NFKBIZ NHERF2 NNMT ORM2 PABPC1 PCK1 PDZK1IP1 PFN1 PLIN2 PLK2 PLPP1 PPP1R15A RHOB SAA1 SLPI TIMP3 TMPRSS6 TPM1 TPP1 TUBB4B TXNIP TYMP YBX3 YWHAH ZFP36
Column: 42003_2022_4075_MOESM6_ESM.xlsx-DE-Unnamed_8
Caption: malignant cells from the normal cell infiltrate (e.g., immune and stromal cells; Supplementary Data **3**)  Supplementary Data 3

Genes (89): A4GALT ADAMTS5 APCS ARC ARHGAP6 ARHGEF15 ARMCX2 C2CD4B CCL3L1 CCM2L CD200 CHI3L1 CLEC4A COL18A1 COL21A1 COX7A1 CPNE5 CPS1 CRP CST3 CTSD CUBN CYP2E1 DCHS1 DEFB1 DOK5 DPEP2 EBF1 EPHA4 ESR1 EXOC3L1 FGD5 FGL1 FPR1 GNGT2 GPIHBP1 GPR20 GUCY1A2 HACD4 HBA2 HLA-B HOXB5 HPX HRH1 HS3ST2 IFITM1 IFNG IL4I1 IQGAP3 ITGA8 KCNE4 KCNJ2 LGALS1 LILRB2 LILRB5 LY75 MAT1A MT-ATP8 NOVA2 ORM2 OSM PCSK5 PLCL1 PLD4 PNPLA7 POMC PREX2 PSAP RERG RNASEK RSAD2 RTL6 SAA1 SEMA3F SEMA5B SHROOM4 SIGLEC9 SLC8A1 SLPI SMOC2 SNX20 SYNPO2 TEK TF THSD1 TIPE2 TMEM255B VAV1 WFDC1
Column: 42003_2022_4075_MOESM6_ESM.xlsx-DE-Unnamed_9
Caption: malignant cells from the normal cell infiltrate (e.g., immune and stromal cells; Supplementary Data **3**)  Supplementary Data 3

Paper: PMC9747808 (part 3 of 3)
